Source: Rummagene, which extracts columns of genes from supplementary tables. Genes are given as human symbols even where the study used another organism, and not in the table's order.

Genes (7): BACE1, MAPT, APOE, APP, GSK3B, PSEN2, PSEN1
Column: 40246_2023_503_MOESM5_ESM.docx-0-Symbol
Caption: Smooth Muscle Contraction. The key protein-encoding genes associated with a specific pathway (Additional File **5**)  Additional file 5 Detailed examination of the pathways targeted by phytochemicals in EVOO, which are associated with AD and have been highly predicted by our network propagation model

Genes (8): PRKCG, ITPR3, PLD1, PLCB1, PTEN, DGKZ, PI4KA, PIK3R3
Column: 40246_2023_503_MOESM5_ESM.docx-3-Symbol

Genes (10): CACNA1C, MYLK2, ITPR3, CALM1, PPP1R12A, DAG1, PLCB1, MYL1, PRKCG, GNA12
Column: 40246_2023_503_MOESM5_ESM.docx-4-Symbol

Genes (73): VEGFA, BIN1, A2M, CD33, IGF1, SLC2A4, INSR, HFE, IL1B, MAOB, PPARG, ESR1, GAPDHS, PAXIP1, HMOX1, TFAM, APOE, SOD2, PRNP, PLAU, ATP5F1A, CHRNB2, NOS3, NCSTN, ACHE, ARC, CYP2D6, BACE1, CLU, PSEN1, EPHA1, ACE, F2, INS, PCDH11X, ENO1, ABCA7, APP, TF, TREM2, PYY, CR1, MAPT, EIF2S1, RELN, MTHFR, AMFR, APBB2, VSNL1, IDE, GATA1, BCHE, CYP46A1, IGF2, DHCR24, CHRNA7, CASP3, IGF2R, PSEN2, PICALM, DPYSL2, CALM1, TPI1, MPO, GSK3B, SLC30A6, SORL1, IGF1R, TNF, BLMH, CD2AP, SLC30A4, TPP1
Column: 40246_2023_503_MOESM1_ESM.csv--Gene_Symbol
Caption: to exclude circularity in the analysis. This selection process led to the identification of **1**  Additional file 1 List of 73 AD genes considered to be dysregulated in AD

Paper: PMC10327379
